Source: Rummagene, which extracts columns of genes from supplementary tables. Genes are given as human symbols even where the study used another organism, and not in the table's order.

Genes (14): CTLA4, FOXP3, GAPDH, GATA3, IL10, IL17A, IL1A, IL2, IL4, IL6, PFN1, RORC, TBX21, TNFRSF18
Column: fvets-01-00020.nxml--Gene
Caption: 20 μL reaction volumes. Transcripts examined and primer sets used are summarized in Table **1**  qPCR primersCTLA4FOXP3GAPDHGATA3GITRIFNγIL1AIL10IL12P40IL17AIL2IL23IL4IL6PFN1RORCTBX21TGFβ1

Paper: PMC4668878
